Paper: PMC10846626
Source: Rummagene, which extracts columns of genes from supplementary tables. Genes are given as human symbols even where the study used another organism, and not in the table's order.

Column: mbc-34-ar121-s001.pdf-0-Gene_name
Genes (17): ATXN2L BNIP3L BTN1A1 COL19A1 DIP2A GINS2 IRF4 PDZD2 PNLIPRP2 PTGDR RFLNB RUBCNL SCN3A SCN9A SGMS1 URI1 USP50
